Gene lists read by software from the paper's tables and supplementary files (Rummagene). Names were converted to human gene symbols, whatever the organism studied; row order is not kept.

Genes (19): A2ML1, CLCA2, CLCA4, CPA4, CRNN, KRT13, KRT4, KRT6A, LYPD3, PADI1, RHCG, S100A8, S100A9, SACK1A, SPRR1B, SPRR2A, SPRR2B, SPRR2D, SPRR3
Column: fgene-13-831759.nxml--Upregulated_mRNAs
Caption: the SNIP tissues using a microarray assay. Our data showed that a total of **3**  Top 20 differentially expressed mRNAs in SNIP tissues detected by microarray assaymRNAsDMBT1LTFPRR4STATHSCGB3A1HPPIPHPRPI16PLA2G2ACHRM3AZGP1MYH11CNN1PPP1R1BLYZPTGER3

Genes (17): AZGP1, CHRM3, CNN1, DMBT1, HP, HPR, LTF, LYZ, MYH11, PI16, PIP, PLA2G2A, PPP1R1B, PRR4, PTGER3, SCGB3A1, STATH
Column: fgene-13-831759.nxml--Unnamed_4

Paper: PMC8847611
